Source: Rummagene, which extracts columns of genes from supplementary tables. Genes are given as human symbols even where the study used another organism, and not in the table's order.

Genes (132): OR2B2 SHANK2 ELSPBP1 RGPD8 POGZ MAN1A2 TBXA2R CPB2 RO60 CLCA1 TNP2 RUNDC3B ZNF407 SSBP1 HYAL3 PPFIBP1 MSR1 POU4F1 N4BP2L1 POLR2A ABCC3 FHL5 PIGO LAD1 RNF40 PHF3 NAV3 CXCL5 KCNJ5 HPCA SYT13 PC TMEM131 SLC28A3 ICOSLG DEFA1 ACOT11 KCNN2 IGF1R BLZF1 ZNF154 PAX2 COQ8B SMG1 PTGER3 NUP62 TP63 MED1 R3HDM1 GPR65 WNT4 IL2RG MDM2 EIF3F EPS15L1 CDC27 ANKRD2 CXCL10 PRRC2C OR5V1 ZNF492 PTPN11 CFLAR NDRG2 ICAM5 CCNF MAP2K5 CATSPERB LTBP1 DNAH17 UPK1A CCL27 ACSL6 SAMSN1 XCL1 CA5A SLC38A3 AGTR2 ZNF256 MAP3K2 HSD11B1 PRKRIP1 ZMYM2 DNAJC28 CENPF ZNF277 MR1 SMG6 RBM26 MYO15B ENOX2 PRELP NFAT5 CYP2C9 GNRHR HMGN5 ERO1B KRTAP2-2 ERBB3 ZCCHC4 IL21 EPB41 TRIM29 EIF5A2 IL1RN PYGO1 CPT1B GLI2 VPS13D CDH19 ATF5 CCDC198 IL18RAP HS3ST1 CXCL11 CYP19A1 GAD2 MAS1 EDA HRH4 HCFC1 EPOR SLF2 CPB1 GAGE8 MPHOSPH9 ROCK1 CARF GLRA2 CRISP1 ZNF41 KLHL41
Column: 12974_2017_Article_825.nxml--Genes
Caption: two most strongly represented pathways, the neuroactive-ligand and the cytokine-cytokine receptor interaction pathways (Table **4**)  Genes that are present in the highest represented pathways upregulated by Meth in astrocytesCCL27CXCL11IFNGCXCL10CCL15IL2RGXCL1GH2IL1RNIL18RAPCXCL5IL21EPORCSF2

Genes (18): DEFA1 RBM26 RO60 CCL27 PHF3 GAD2 NFAT5 GLRA2 TMEM131 ERO1B MDM2 TNP2 ZNF407 MYO15B POGZ XCL1 ZMYM2 SMG1
Column: 12974_2017_Article_825.nxml--Unnamed_1

Genes (17): MR1 SAMSN1 KRTAP2-2 SLC12A1 TRIM29 ZNF492 ELL2 PTGER3 CRISP1 ZMYM2 EIF3F CCL27 HMGN5 PC TACR3 TAP2 KLHL41
Column: 12974_2017_Article_825.nxml--Unnamed_3

Genes (21): TAP2 IBTK TACR3 ARTN PTGER3 POGZ RIT2 RGS13 SMG1 CXCL11 SOX30 CEACAM8 RBPMS SLC12A1 TMEM131 BLZF1 CCDC198 CSHL1 PHF3 CEACAM21 RO60
Column: 12974_2017_Article_825.nxml--Unnamed_5

Genes (13): GLRA2 TACR3 OPRK1 PLG GH2 HRH4 TSHR MAS1 PTGDR GNRHR TBXA2R AGTR2 PTGER3
Column: 12974_2017_Article_825.nxml--Genes_in_the_neuroactive_ligand-receptor_Interaction_Pathway

Genes (14): CSF2 CXCL11 CCL27 CXCL5 IFNG CCL15 CXCL10 GH2 EPOR IL18RAP IL2RG IL1RN IL21 XCL1
Column: 12974_2017_Article_825.nxml--Genes_in_cytokine-cytokine_receptor_interaction_pathway

Paper: PMC5345234
